Paper: PMC12092855
Gene lists read by software from the paper's tables and supplementary files (Rummagene). Names were converted to human gene symbols, whatever the organism studied; row order is not kept.

Column: 12672_2025_2612_MOESM2_ESM.docx-0-Gene_mutations
Genes (9): CEBPA IDH2 KRAS NRAS SAMD9L SETD2 SRP72 TET2 WT1

Column: 12672_2025_2612_MOESM2_ESM.docx-0-Gene_mutations_1
Genes (9): BCORL1 CCND2 IDH1 KMT2A NPM1 PTPN11 SMC3 TERT ZBTB7A

Column: 12672_2025_2612_MOESM2_ESM.docx-0-Gene_mutations_2
Genes (8): BCOR CBL GSKIP KIT MBD4 NF1 PTEN SETBP1

Column: 12672_2025_2612_MOESM2_ESM.docx-0-Gene_mutations_3
Genes (9): ATG2B CALR EP300 FLT3 GATA2 MPL PPM1D SAMD9 SMC1A

Column: 12672_2025_2612_MOESM2_ESM.docx-0-Gene_mutations_4
Genes (9): ASXL1 ASXL2 DHX15 DNMT3A EZH2 RUNX1 SH2B3 STAT3 ZRSR2

Column: 12672_2025_2612_MOESM2_ESM.docx-0-Gene_mutations_5
Genes (9): ANKRD26 DDX41 ETV6 JAK2 PHF6 RAD21 SF3B1 STAG2 U2AF1

Column: 12672_2025_2612_MOESM2_ESM.docx-0-Gene_mutations_6
Genes (8): CSF3R CUX1 IKZF1 JAK3 MECOM SF1 SRSF2 TP53

Column: 12672_2025_2612_MOESM4_ESM.docx-1-Variables
Genes (13): BCOR CEBPA EZH2 FLT3 GATA2 KIT NPM1 RUNX1 SF3B1 SRSF2 STAG2 TP53 U2AF1

Column: 12672_2025_2612_MOESM4_ESM.docx-2-Variables
Genes (7): DDX41 ETV6 JAK2 NF1 PHF6 PTPN11 ZRSR2
